Paper: PMC1995606
Gene lists read by software from the paper's tables and supplementary files (Rummagene). Names were converted to human gene symbols, whatever the organism studied; row order is not kept.

Column: 1471-2350-8-S1-S14.nxml--Unnamed_6
Caption: osteoporosis were associated with BMD, QUS and bone geometry in our sample. Thus Table **4**  Associations of bone traits with selected candidate genes for osteoporosis with a FBAT or GEE p-value < 0.05MTHFRESR1LRP5VDRCYP19COL1A1
Genes (26): ADGRV1 CACNA2D3 CNTNAP2 CTNNBL1 DPT ERC2 FGF14 FMN2 FREM1 FSTL1 KCNH8 LMX1A MED30 NKX3-1 NR5A2 NRG1 PARD3 PHACTR1 PHF20L1 PRR16 RBMS3 SAXO1 SCAI TUT7 VAMP1 ZNF366

Column: 1471-2350-8-S1-S14.nxml--Unnamed_7
Genes (14): ALDH1A2 ARL15 CD2AP CDH9 CHST11 CSMD3 DCC DZANK1 MLLT3 MTMR2 TBX20 UBE3D XPR1 ZNF569

Column: 1471-2350-8-S1-S14.nxml--Candidate_Gene
Genes (6): COL1A1 CYP19A1 ESR1 LRP5 MTHFR VDR
